Paper: PMC11995933
Gene lists read by software from the paper's tables and supplementary files (Rummagene). Names were converted to human gene symbols, whatever the organism studied; row order is not kept.

Column: pr74_93.nxml-Table_2-XDH
Genes (12): CA9 CA13 CA7 ESR1 ACHE ALOX5 CA12 PCSK7 ESR2 NFKB1 EGFR CBR1

Column: pr74_93.nxml-Table_2-CA5B
Genes (11): CYP2C9 CYP1A2 SRD5A1 AKR1C3 GSR CA3 CA1 HSD17B3 AKR1C1 CA2 MAOA

Column: pr74_93.nxml-Table_2-PTK2
Genes (12): CA6 PLK4 CSNK2A1 AURKA CA14 AKT1 DAO CA4 MET PLK1 KDR TEK

Column: pr74_93.nxml-Table_2-NQO1
Genes (12): DYRK1A AXL SHBG F2 HTR2C ADORA2A GRK6 METAP2 LCK FYN ALK BCHE

Column: pr74_93.nxml-Table_2-GPR35
Genes (9): AURKB AKR1B1 INSR ERBB2 GSK3B SRC FLT4 PDGFRB IGF1R

Column: pr74_93.nxml-Table_2-ALDH2
Genes (10): PON1 STS CNR2 FEN1 CYP1B1 MAOB APEX1 CNR1 ERCC5 PIM1

Column: pr74_93.nxml-Table_2-CA5A
Genes (11): NUAK1 EPHB4 BACE1 MAP3K8 KCNA5 HSPA1A KCNA3 BRAF FGR SQLE LYN

Column: pr74_93.nxml-Table_2-ALOX15
Genes (11): AR ABCB1 SIRT1 PDE4D PRKDC MIF CYP1A1 ERN1 PTGS2 SLC16A3 OPRK1
